Paper: PMC9606721
Gene lists read by software from the paper's tables and supplementary files (Rummagene). Names were converted to human gene symbols, whatever the organism studied; row order is not kept.

Column: Table_2.xlsx-Sheet1-Unnamed_2
Caption: The relationship between RCSD1 and Immunoinhibitors  Click here for additional data file
Genes (22): ADORA2A, BTLA, CD160, CD244, CD274, CD96, CSF1R, CTLA4, HAVCR2, IDO1, IL10, IL10RB, KDR, LAG3, LGALS9, NECTIN2, PDCD1, PDCD1LG2, TGFB1, TGFBR1, TIGIT, VTCN1

Column: Table_4.xlsx-Sheet1-Unnamed_2
Caption: The relationship between RCSD1 and MHC molecules  Click here for additional data file
Genes (20): B2M, HLA-A, HLA-B, HLA-C, HLA-DMA, HLA-DMB, HLA-DOA, HLA-DOB, HLA-DPA1, HLA-DPB1, HLA-DQA1, HLA-DQA2, HLA-DQB1, HLA-DRA, HLA-DRB1, HLA-E, HLA-F, HLA-G, TAP1, TAP2

Column: fimmu-13-1008778.nxml--Gene_markers
Caption: LUSC. However, RCSD1 expression was negatively associated with tumor purity ( Figure 10A ). **Table 1**  Correlation analysis between RCSD1 and biomarkers of immune cells in LUAD and LUSC based on the TIMER and GEPIA databaseCD19MS4A1CD79ACD8ACD8BIL2RABCL6CXCR5ICOSIL12RB1STAT1CCR5CCR4STAT6HAVCR1IL21RIL23RCCR6STAT5BNT5ECCR8IL7RPDCD1CTLA4LAG3GZMBNOS2IRF5PTGS2CD163MRC1CD209MS4A4ACCL2CD68IL10CD14CD33ITGAXB3GAT1KIR3DL1CD7FCGR3ACCR7CD55ITGAMCD1CTHBDNRP1
Genes (49): B3GAT1, BCL6, CCL2, CCR4, CCR5, CCR6, CCR7, CCR8, CD14, CD163, CD19, CD1C, CD209, CD33, CD55, CD68, CD7, CD79A, CD8A, CD8B, CTLA4, CXCR5, FCGR3A, GZMB, HAVCR1, ICOS, IL10, IL12RB1, IL21R, IL23R, IL2RA, IL7R, IRF5, ITGAM, ITGAX, KIR3DL1, LAG3, MRC1, MS4A1, MS4A4A, NOS2, NRP1, NT5E, PDCD1, PTGS2, STAT1, STAT5B, STAT6, THBD

Column: Table_6.xlsx-Sheet1-Unnamed_3
Caption: The relationship between RCSD1 and receptors  Click here for additional data file
Genes (16): CCR1, CCR10, CCR2, CCR3, CCR4, CCR5, CCR6, CCR7, CCR8, CX3CR1, CXCR1, CXCR2, CXCR3, CXCR4, CXCR5, CXCR6

Column: Table_3.xlsx-Sheet1-Unnamed_3
Caption: The relationship between RCSD1 and immunostimulators  Click here for additional data file
Genes (43): CD27, CD276, CD28, CD40, CD40LG, CD48, CD70, CD86, CXCL12, CXCR4, ENTPD1, HHLA2, ICOS, ICOSLG, IL2RA, IL6, IL6R, KLRC1, KLRK1, LTA, MICB, NT5E, PVR, RAET1E, STING1, TMIGD2, TNFRSF13B, TNFRSF13C, TNFRSF14, TNFRSF17, TNFRSF18, TNFRSF25, TNFRSF4, TNFRSF8, TNFRSF9, TNFSF13, TNFSF13B, TNFSF14, TNFSF15, TNFSF4, TNFSF9, ULBP1, VSIR

Column: Table_5.xlsx-Sheet1-Unnamed_2
Caption: The relationship between RCSD1 and chemokines  Click here for additional data file
Genes (37): CCL11, CCL13, CCL14, CCL15, CCL17, CCL18, CCL19, CCL2, CCL20, CCL21, CCL22, CCL23, CCL24, CCL26, CCL28, CCL3, CCL4, CCL5, CCL7, CCL8, CX3CL1, CXCL1, CXCL10, CXCL11, CXCL12, CXCL13, CXCL14, CXCL16, CXCL17, CXCL2, CXCL3, CXCL5, CXCL6, CXCL8, CXCL9, XCL1, XCL2
